Gene lists read by software from the paper's tables and supplementary files (Rummagene). Names were converted to human gene symbols, whatever the organism studied; row order is not kept.

Genes (7): TRAF4 TRAF7 TRAF6 TRAF3 TRAF2 TRAF1 TRAF5
Column: 40001_2024_Article_1875.nxml-Table_1-Gene; 40001_2024_Article_1875.nxml-Table_3-Gene; 40001_2024_1875_MOESM4_ESM.xlsx-Sheet2-Table_S2_TRAF_family_gene_expression_was_related_to_the_prognosis_of_different_cancers_in_PrognoScan

Genes (6): TRAF6 TRAF7 TRAF3 TRAF5 TRAF2 TRAF1
Column: 40001_2024_1875_MOESM6_ESM.xlsx-Sheet1-Gene

Paper: PMC11145793
